Source: Rummagene, which extracts columns of genes from supplementary tables. Genes are given as human symbols even where the study used another organism, and not in the table's order.

Genes (10): RPL15 FBXW7 FBXW11 FBXW2 SYNCRIP PABPC1 PABPC4 FAF1 BTRC FAF2
Column: pone.0145377.s002.xlsx-cullin1-Unnamed_1
Caption: mRNAs of these genes have been observed in physical interaction with the HuR protein (**S2 Table**)  Human homologues of yeast carboplatin-responsive genes annotated as interacting with cullins and ELAVL1 proteins and the respective reference that observed the physical interaction.(XLSX)  Click here for additional data file

Genes (6): RPL15 PABPC4 FAF2 SYNCRIP FAF1 PABPC1
Column: pone.0145377.s002.xlsx-cullin2-Unnamed_1

Genes (7): PABPC4 KAT5 PABPC1 FAF2 FAF1 SYNCRIP RPL15
Column: pone.0145377.s002.xlsx-cullin3-Unnamed_1

Genes (6): PABPC1 BTRC PABPC4 FAF2 UBE2C INSIG1
Column: pone.0145377.s002.xlsx-elavl1-Unnamed_1

Paper: PMC4686384
